Paper: PMC4229944
Source: Rummagene, which extracts columns of genes from supplementary tables. Genes are given as human symbols even where the study used another organism, and not in the table's order.

Column: 40591_2013_22_MOESM1_ESM.xlsx-Targetscan_predicted_targets-Unnamed_0
Caption: Inducing the differentiation of NS/PCs in vitro led to upregulation of the neuronal markers Tuj-**1**  Additional file 1: Dataset S1. DAVID functional annotation of brain-expressed sub-list of targetscan hsa-miR-223 predicted targets. TargetScan total predicted hsa-miR-223 targets, human target tissue expression distribution and functional annotation of brain-expressed human targets. (XLSX 248 KB)
Genes (1898): NFASC CLASP1 TRIM25 BAG2 LAPTM4B TENT4B SOX9 SPRY3 PRXL2A GRAMD4 MDK DPF2 ZNF714 NMNAT2 ADAMTS3 C1QTNF7 MAEL SFT2D1 MBNL1 SFXN3 SLC12A7 KL PCDHGA7 POLI SPOCK1 NUBPL WWC2 GOLT1B GBP7 PRL MGA DDI1 LHFPL4 HEYL RABEP1 HEXIM1 ZKSCAN8 LONP2 TFRC HIF3A DNM1L CCR9 HSP90B1 SURF6 GOLGA8G SLC37A3 TMEM18 NFIB ZNF572 PLAAT5 NAPEPLD PLAGL2 MYO7B CDC42EP1 QTMAN EML1 HS2ST1 ZZZ3 KCNS3 CDPF1 KRTAP1-5 NUDT12 RNF220 ITPR2 CNTLN SLC25A32 PRRT1 CX3CR1 ZNF280B DPM2 TCERG1 ACTA1 RRM2B HIKESHI TRAM2 ZSWIM5 SIRT4 ADAM33 PAPOLB ZNF704 SLC35B4 ERBB4 LSM6 F11R PGM2L1 SLC39A3 TRAP1 SLC36A1 STK38L CEP68 KNL1 EPB41L3 AGGF1 LMAN2L TMX3 LRRC27 FAM217B S100A7A ST8SIA2 LRRC19 DENND6A ESF1 COL8A2 GALNT7 KIAA1549L RFXANK MS4A2 ACVR1C SAMD4B CEP20 RNF169 ARSJ EBF3 TTC24 BTBD7 IGF2BP3 ZNRF3 KRTAP9-2 ZNF10 ATP11A PRR3 DHRS3 YOD1 FBXW10B KIF23 GZF1 CSF1 DESI2 C1orf162 GRK3 CAMTA1 PRKACB TRIOBP INPP5B ETV5 CLDN7 OGFOD1 MRPS6 CSNK1G1 CPEB3 SLITRK5 NF2 CCT3 WDR48 KRT80 COX19 ATP10A DCP2 FCRLA CA5B TOX RC3H1 ZDHHC23 SLC18A1 MIB1 NMU RIBC1 CDC27 TNS3 MX1 TRAM1 UBR1 ZCCHC14 ZNF587 LYPD6 RAVER1 TSPAN6 STMN1 FAM120AOS XYLB CDC14B VEZF1 USP6NL TEAD1 ZNF585A DQX1 TNS4 THSD4 MAP3K9 GYPA CDH9 KLRD1 GAN LARP4 SCARB2 PLEKHB1 ZSWIM8 ZNF528 THAP12 LIMD1 TMEM47 FOXP1 OTULIN GPR160 HPS6 FUT9 ZNF260 RPS23 KLHDC7A DOCK2 PURA MMP16 FYTTD1 PCMT1 SLFN5 RNF145 NKTR SYNRG BACE1 DUOX2 STAM PRELID3B RER1 EPB41 CYP1B1 SIRPD RND3 KRT9 IL36R MCC POLR3G MSN ZNF626 EDEM1 PIGK SOFU1 TNRC18 CNOT1 AMER1 LGALS8 HSPB6 FAM13C TP53INP1 HOOK1 SGSM1 SLC7A8 PSD2 PRIMA1 SORBS1 MYBL1 ARK2C STK39 PAK2 RNF144B TRIM6-TRIM34 GRAMD2B HMGCS1 NADK SELENOI STIM1 SPIN1 KAT6A RNF14 ARVCF ZSCAN22 GPR155 PTPN2 FGFR2 ENAH EHMT1 SLC2A11 FBXO48 BRPF3 EML2 GRM7 AJUBA MRPS25 TRMT10C PCIF1 ALOX12 PLA2G6 CYB5A TBC1D12 PRPF38A ZFYVE28 CCR1 PCLO SDHC CLDN10 TBC1D14 MAPT PAK5 PHC2 SMAP1 GOLGA8B RADIL LSM14B SLC38A1 ARL8B ABI2 PCDHGB2 CNGA1 LONRF2 SLCO1A2 MTSS1 NUP160 IFNAR1 LDLRAP1 SLC24A3 EML4 SCAMP3 GOLGA6B TARDBP TXLNG NUP210 NLRP3 CYYR1 TMED9 PRKCA PLXDC1 GARRE1 CAB39 ROR2 USP53 CBLN2 FAM167A FBXW2 IGSF21 CACFD1 SIRAL2 STAU2 SLC4A7 CREBZF ARL13B HSPH1 IL16 SRF CHRNB2 IQCE PEX3 FGF19 PSME3IP1 GOLGA1 MGAT3 MTHFR PIGN PLCH1 PCDHGC3 HAX1 FBXL14 SPPL2B FOCAD GLI3 PLXNA4 ESCO2 CNDP1 SLC26A7 PRLR PLEKHG7 PSD3 TMEM64 C18orf54 KLHL42 ATP11C CCM2L SLC35D3 C6orf136 ADM2 CPAP CREB3 ZNF695 ZNF250 CISD1 ERP29 BAZ1B SCN1A JMJD1C CFTR RBM22 SCAF8 PWP1 SLC41A2 RNF133 LRRC31 DCAF1 DKK1 TRPM5 NRAS RCN2 MAD1L1 USP16 RALA ZNF649 G3BP1 ANKRD17 ACVR2A SLC39A14 FUT4 PHLPP1 DSCAML1 PPDPFL DDIT4 GPX8 RAP2B VCPIP1 NPTX1 ANGPTL7 MAPK8IP1 ADIPOR2 CDKN1B TTC9 COL19A1 MSRB3 SLF2 SPPL2A NUBP2 MYRIP UBE2N SCN3A PRICKLE2 RTL3 AP3M1 PCDHGB7 TFEC CCDC74B SMC2 ZNF91 PCDHGB4 HNRNPU PTPN11 CCDC85A DNAJC18 IL5 PPARA ZNF333 LMO4 MFAP3L ETFRF1 HLTF MXRA5 IL36RN NEBL CCL3L3 PCDHA6 MRPL50 DSG2 SELENOT GFPT1 PCDHGA2 ARFGEF1 ULK4 PCDHA12 PIP5K1C PDLIM4 MTM1 MAOA ELF2 SSX7 CHD2 PRRC2C CA5A G0S2 ARFIP1 CEP72 SLC25A3 PPEF2 SH3TC2 HAPLN4 SORT1 FADS1 PCDHGB6 FLNB SHOX2 SMOC1 ZNF772 RAB3IP MTFR1 DPH5 CSDC2 SEMA6A TMTC1 ABAT INHBB GMFB NUP54 PAX9 NXF1 FKBP10 ZHX1 ALG14 LDB3 FBXO9 IGF2BP1 PCDHGA11 MRAS SLC23A2 ABCG4 KIF24 DMD ELL3 ARHGEF15 VANGL1 DHX33 KHK RNF112 GUF1 MAFB RRBP1 GPD1 SLC15A4 DAGLB USP40 RAPH1 STRAP WDR36 ADIPOQ RTF1 EFCC1 CIITA CTNNA2 ZNF431 DCAF12 MAP3K20 SYT12 DPF3 ME1 SYT14 ARMC1 FNIP2 MTTP SHCBP1 PPP4R3A UBXN4 POT1 PKNOX1 ARPC5L ZNF507 PRKCE POM121 MOSPD1 TAB2 PHC3 NAT14 CDYL WDR26 CYP26B1 TMC5 IGSF3 BCKDHB SLC26A2 PRKAR1A BET1L TAF5 TBC1D10A IL33 CKAP2 GPR171 SENP5 KDSR GLIS3 ERAP1 EBF2 GRIN3A TTC4 FKBP6 ZXDC BRWD1 CNOT2 FAM177B NAMPT RIPK3 RBPJ ARPP19 STEAP4 SSX2 MEOX1 AKAP1 GABRB3 ONECUT2 GPR85 KLRC4 DUXA PSEN1 PTGFR VTCN1 ZNF200 ETF1 ELAC1 ANKS1B VTI1A TRAK1 MRPS17 COL6A6 HECA NDUFAF3 ZCCHC24 CCDC88C SYT1 IPO9 MRTFB SHOX ZNF117 ADAMTSL3 TMCC1 ASB8 TP53RK RNF11 CD84 PCDHA1 CSNK1A1 DMRTC2 SERPINB8 IKBIP SCAF11 RGPD5 SSX4 CFAP91 PAFAH1B1 PCDHA5 PGR DUSP21 FHL1 NCS1 PPP1R12B WDR77 PPP3R2 STAT1 TIGAR GABRA5 SLC39A13 TBC1D26 MECP2 MED11 MEF2C CENPN HARBI1 ULBP1 ATP8A1 SH2B3 STPG4 CLVS1 VWA1 NCOA2 ENTPD1 USF1 CEACAM5 CFAP184 DTX4 RAP1GAP2 PTAR1 FGF5 XKR6 ZNF106 PALS1 PURB CACYBP SMAD1 ASCC3 SLC7A11 WDFY1 E2F1 IRS2 CCT4 PCDHA8 ZC4H2 ICE2 RTL10 CCNL2 POLDIP2 COPS8 PTGES3 SEC16A AOPEP PHF20L1 LYRM2 EPAS1 HEG1 EPHA3 CBX1 RAB11FIP1 OSMR ANGPT2 SYT2 HTR2A RALGAPA2 SDC4 EIF4E3 CCPG1 POGK PARVA PRDM1 PPP2R1B WBP1L TNFAIP1 GPR17 FBXW7 VXN SNAPC2 LRRC20 TMEM196 PRR5 TVP23A AIFM3 LEF1 PLEKHA3 TPP1 ETV1 UTP25 INSL3 CHUK ANKH TSPEAR EPDR1 DIPK1A YAF2 FAM199X RNF4 SIM1 CCDC74A QKI PDE3B LATS2 CTSB ZBTB10 HACD3 HNMT ALDH1B1 ULK2 CCDC25 ENPP5 NOL12 KIAA0408 CLCN7 MAF CDH12 RAB10 ABCA4 AAK1 EIF4H RGS2 TBC1D8B UBN1 SP3 ZPLD1 KBTBD4 RAD18 ACOX1 MVB12B PBK YWHAG FMO3 TSPAN2 DIO2 NAB1 TXLNB USP42 DUSP3 MED29 RBM23 SRSF1 ZNF518A C1orf174 TLK2 ACTR2 RUBCN RGS1 FRAT1 KPNA1 KIAA1755 ATXN1 C8orf58 STXBP5L PLCXD3 MBNL3 GJC1 ANKS6 CUX1 LRIG1 ZFP30 ATG2B VPS26B PARD6B SPRED1 C3orf70 KATNAL1 CSF2 F3 TTBK2 SPATA20 PCDHA3 ELOVL2 ZBTB18 TOMM5 MPZ SNCA RIMS3 CFAP161 TAS2R20 COL6A5 GTF2A1L CTSV FAM13A PKP4 FAM117B PEAK1 SUSD5 TMEM230 ZDHHC16 SCHIP1 NCOA1 NLGN4Y TBC1D4 NOL8 COPZ2 XRRA1 MESD SLU7 GPR161 DNAJC6 ZNF793 MAP3K2 DOCK9 MTX3 CYSLTR2 SOS1 LARP4B PCNX1 DNAJC28 PKD2L2 OPHN1 TMA16 SLC47A1 RNF34 RUBCNL SYTL4 TRIM34 ICOSLG VAPA NPY1R PALM2AKAP2 CTXN3 CRIM1 SH3BP5L TBC1D9B TSPAN5 ALS2CL SNX7 MEF2D SPINK7 YTHDC1 SETD4 TRIM38 ECE2 PTBP2 SPTB EFNA1 ABHD2 LCOR FDX1 RIMKLA ACP3 LARS2 SEPTIN6 ECPAS ATXN7L3 NRXN3 VAMP7 MED9 C1orf116 VMP1 AFMID IL1RAP DYNC1LI2 CYP4F12 ZC3H6 ERLEC1 CELF5 MYH10 LRIT3 UBTF DIPK2A XK VAV3 MPIG6B CHRNE SOX11 RAB2B OPA3 HLA-DOA FUBP3 HAUS6 USP49 ZBTB26 DUSP6 FOXJ3 RERE ANKFY1 BMF SLC26A3 PKN2 IL1R1 GRIA1 UCP3 TXNRD1 ZBTB47 ELF5 GTF2E1 TFPT PRKD3 PTGR3 NFATC1 BACH2 EPM2AIP1 ADAM9 ZNF594 SNTB2 SPAG17 FGL2 ANKRD10 NAA50 CD209 LHX8 CRY2 GNG12 PARP1 RNF180 PCDHA7 ANKRD52 CCSAP DCUN1D1 NSF AGPAT4 SCN3B KRTAP9-8 SCARB1 MYORG CNOT6L ADGRB3 ZBTB4 NR4A3 PCDHGB1 OTUD4 NDNF MYRF DNAJB13 PTGS2 LIX1 TTC19 GPC1 GLUL GATAD2A XPR1 VAMP2 TBC1D25 RWDD4 NAT1 SACS CPEB2 TRHDE SH3RF1 CYP24A1 KCMF1 MAP1B SART3 VHL ORMDL1 CD59 PHACTR2 TMEM135 SLC16A14 LIF KRTAP9-4 SP1 PTK2B NOTCH2 ETV7 PPIL6 RHBDL3 SHANK2 KCNJ9 BLTP3A SCN2B SLAIN2 MAGEL2 ERC1 LSM4 UBXN10 APPL1 CDR2 DCHS1 ZNF585B PLXND1 CXCL9 TMEM9B OLFML2A ZBTB41 HOMEZ ZNF148 CCDC198 TSC22D1 PDZD11 MFHAS1 MPP7 LAPTM5 CNNM4 AIDA TNNI3K SLC25A16 GOLGA6A KIFBP GARIN2 DMAC2 ANP32E CMPK1 NKD2 YPEL1 FAT3 EVI5 GCNT4 RASEF FYRD1 RTL4 CD109 SLC25A43 SEH1L CISD2 KRTAP9-9 PPP1R9A HDAC2 FBXO8 GALNT17 MRFAP1L1 USP9X CD83 CECR2 EFEMP1 SPRYD7 ETFB TRPS1 KPNA3 PTPRJ MARCHF5 NDUFA3 SEC14L5 ZNF254 ATP1B4 PGM2 ATP11B RCOR1 MBTD1 PCDHGA10 KHDRBS1 BRMS1L PSORS1C1 WDR43 DIDO1 UBE2W TRIM67 DERL1 TRIM5 RECQL MAPK1IP1L ESRRG NOL10 TWF1 GPATCH8 IYD SSX3 TAFA1 PCDH20 ZNF417 SCN9A PDYN GTPBP8 LPA ZNF211 CCNT2 MID1IP1 AMOTL2 IL12B ZSCAN29 MACF1 PATJ LTBP2 TLDC2 CACNA2D4 FPGT FAXC FBXW8 MSMO1 MBNL2 CCDC68 POLR2H PHF19 LETMD1 ZIC1 PLEKHA6 NKAIN2 RASSF6 DHDDS ELL2 LYSMD1 WDR31 FREM2 AQP6 CYTIP TREML2 TRAPPC6B FMO2 CALML4 SHROOM4 BNC2 FNBP1L NFX1 LIPH TNFRSF19 IBTK MYO5B FOXQ1 PPP1R9B HIPK2 RELL1 IL23A PNPLA4 RGCC TOMM70 SMC1A MT1E NAIP SNTN ZFP28 SOBP ZBTB40 STAP1 PGPEP1 SLC6A3 IL32 PCDHGC4 DCAF8L1 PCGF5 UBE2L3 SAXO2 ABLIM1 SEPTIN10 KCNJ15 PAIP1 PCDHA13 MTPN CDK17 GNAO1 CDSN GRPEL1 CTNND1 GPM6B XIRP2 HMGN4 MTMR2 SIK2 REEP1 BORA RTCB SETD7 ATG13 ANKRD50 PAPPA2 CYGB RAB11FIP4 ATL2 SLC29A1 ANO3 XIAP PCDHAC2 NDUFA5 MPP3 YPEL2 CWF19L2 CALM3 SOCS5 GOPC LIN54 CASP10 SCN2A KCTD9 SRI TRIM14 GRM6 ABCB1 SNX6 GCH1 TRIM17 ARID1A RFTN2 AARS2 CCDC149 CDK16 AUTS2 HAPLN2 SDC2 RWDD2A IL1RN TMEM44 WDR5B RNF144A WASL LLPH TMEM92 TRAK2 ZNF681 PDGFRB OXTR TNS1 EEIG1 PTPRT ARHGAP19 PCDHGB3 EPS15 RNF182 TMEM242 KIF5C TTPAL CSPG5 RBBP9 PAX4 C1R RERG RRAS2 EXOC5 GREB1 PCDHGA5 ZFC3H1 LBR IRAK1BP1 ANXA6 SPIN3 SLC60A2 RGS4 SLC11A2 NIP7 SLC39A9 RNMT PCDHA11 ARRDC3 POLE3 NRG1 CCDC47 KLF12 ZNF609 VGLL4 EDC3 ENTPD5 C2CD4A GRAMD1C ZDHHC21 MANBAL METTL9 ZKSCAN5 SSTR1 VPS39 ABL2 PMP2 FAM168B MIDEAS ZNF395 PRP4K ADCYAP1 GOLGA8A ATRNL1 LAMB1 ZCCHC8 SWT1 ABHD13 ZXDA RABGAP1L PIWIL3 REXO4 PDE11A PFN2 CEACAM7 ZNF706 AIRIM SRGAP3 CDNF SRRM4 SYT11 PCDHGA6 NPC1 SLC39A1 TMEM255A ETV6 LNPEP KLHL3 USP24 BNIP3L SLC14A1 PCDHA2 FRMPD4 LMO2 PLXNB1 TCAIM LRRC55 TPM3 PRND KIF4A STK40 RHOXF1 WSB1 SNPH SRR CLN5 SASH3 CNP CAPRIN1 OR2H1 NAIF1 TRIM37 SLC25A26 GXYLT1 SH3YL1 MOB3B PIK3R1 PCDHGA12 UGT2B4 HHEX FIGNL2 LELP1 ZXDB SKIL PDCL ST8SIA3 EMSY SSX1 SPICE1 LRAT PLD1 PDS5A FOXP2 SEL1L NBPF14 RNF39 NALF2 FAM217A RBM33 IL17RD ZNF343 KIF6 API5 TAP2 SLC9A8 ZNF500 IFIH1 KLRC3 GLRA2 VDR SLC39A8 KCTD12 SLC7A5 RNPEPL1 GTSF1 TCF4 SOX12 GALNT18 UBE2A CBX2 DDAH1 WDR35 PITPNA RPL22 APOLD1 PHF5A FKRP GLYR1 NTNG1 SYT16 AKAP6 NRF1 CLEC14A MAP3K14 TRMT9B SEC61A1 ARMCX2 DIP2B TARS3 EPCIP NOTCH4 SMG1 RILPL1 ICAM1 SYNGR2 KIFAP3 CDKN2AIP CCL3 NLGN2 PPARD SARM1 PARP14 THOC3 KRTAP5-5 ARID5B JADE3 CD96 ATXN7L1 SLC60A1 KCNMB1 TSLIG3A TMEM184A MANEAL AGO1 CDK9 SYAP1 RAVER2 ZNF257 CDC7 CCDC62 GRIA4 SLC8A1 VIT STAT2 SPINK13 ARG2 UFD1 CDH5 SGMS2 ACRV1 ZKSCAN2 ENDOD1 VPS41 KSR2 SIM2 PCDHGC5 UNC5CL SLC10A2 AMOT UCK1 TRIB2 VNN1 PTGFRN ACSL3 GNAT1 DRP2 ZDHHC22 FAM9C RYBP SESN2 KCTD2 PTGER3 SMARCD1 USH2A PTTG1IP MARCHF10 LRRC3B C5orf34 NBPF11 SLF1 CNEP1R1 POMP TMSB4X CEP41 KMT2C FEZ2 POLR1F RPL23A TCAF1 CLCN6 COPS2 MYO1B SLC17A7 ANKRD16 ILF3 TSHZ3 SEPTIN11 SMIM15 PROS1 RHOF CSMD2 PIK3C2A RWDD1 HLF ARHGAP5 SPTLC2 TRIM10 NOVA2 TMEM86A KRTAP9-3 TMED10 RAP2A STX6 PTK6 AGO2 OLFM3 ZFX SETBP1 FOXO1 DAG1 MAPK4 NUTF2 CLDN8 TPD52L2 AAMP ZNF470 GPER1 SLC4A10 TTBK1 LACC1 P2RY6 BTRC CHMP2B WDR62 ITIH3 ST8SIA1 LAMC2 PLEKHH1 FGF1 CDS1 ERAL1 HTRA2 RUFY2 FAR1 SINHCAF ANKIB1 RTL8B GPR83 FHIP2A TLN2 CYBRD1 HOMER1 TMEM143 RASA1 SLC2A10 NAA30 GPR26 FAM120C STKLD1 CAST FAM43A ZBTB8A INSR GTF3C1 KHNYN ZFP3 AFF3 PCDHGA4 TSPAN9 OPCML CARM1 DSC3 RAB8B TBC1D17 TRIM3 ITGB1 TCP11L2 WIPF2 BFAR AIPL1 LRRC10 ALCAM MID1 FSTL4 XPO5 MKLN1 ALAD IL6ST KIF3C TP53 SGCD SMG6 SNX24 CRHR1 ZNF273 LANCL1 SULT1C2 SELENOK ACSBG1 APOBEC4 UBE3B KBTBD6 ARMCX1 APC AKAP10 SFTPA2 RHOB ARL10 SLITRK1 VGLL3 TET3 ANKRD44 SLC35G2 PPTC7 CD164 TBX15 TTC39A DNAJC5B COA5 STXBP4 CTDSPL2 TIMP2 ITGA3 DSTYK ADORA3 AMOTL1 SLC20A1 FUT8 TIGD7 INAVA CREB1 MTRF1L SLC1A2 F9 MTFMT STC2 LEPR ALG10B GALNT13 TMEM268 NEDD9 RALGPS1 ATP2B1 SNN ECE1 PLD5 LPCAT1 POM121C TPMT POU2F2 TUBA1B ZNF107 ADCY1 ACER2 NEGR1 CDH11 PIGU PWWP2A FOXO3 SERP1 SLC19A1 MINDY3 SRP54 CYP4V2 CASP9 JCAD ZNF480 KLHL14 MPDZ IFT70A NUTM2G C6 PDPK1 RBAK SH2D1B CP EFR3A MTURN ZNF680 DUSP10 ORAI3 CBLB PCK2 PRRC1 SBF2 SIAH1 TMF1 HUNK RBSN DLG2 RNF213 ST7L TRIM72 CSNK1A1L MYLK4 CAPRIN2 TMEM26 RANBP2 RASGRP1 LCORL FMN2 TRAF3IP3 BRINP3 GOLT1A ZNF382 PLA2G2F FNDC7 AGTR1 BMP8A MGAT4A ATP7A TENT5C FBXO4 BHLHE22 RSBN1L NEFH CNTD1 BAALC PLEKHG4B COP1 CABLES1 PLCG1 FAM81A DDHD2 PPM1E SLC7A2 CLPB MPPED2 PIK3R3 PHF13 OLA1 WDR37 STX17 AK2 FRMD4A ITPR3 TRIM59 RANBP3L ATXN2 DCLK1 PDS5B EPGN CCL3L1 NFIA G6PC2 UTP15 ZNF317 CTDSPL PCDHAC1 TENT5A HDAC4 TMEM67 GFI1 TAOK3 C9orf40 MTRFR RAG2 PCDHGA3 POLR3E TMEM130 GPR34 CDC23 NPAP1 CEACAM6 GPX6 SNX27 SEMA5A BCLAF1 C6orf47 GSE1 PCDHGB5 PVR RBFOX2 SLC9A2 TP63 MCM6 RAD52 CCKBR LIMD2 UQCC1 SLC35F1 TMX1 CLSTN1 DCAF7 LRP12 PCGF3 NBPF15 HMGN5 FAM204A SREK1 ATP10D CBFB FXR2 PDE4D SFRP4 DSG3 STAT5A TRIM58 MESP1 KLHL25 PCDHA10 ADCY7 RPS6KB1 SLC2A8 ABCD4 NEUROG1 LYZL6 FOXN4 FCGR1A ZNF365 PPM1M SSRP1 ZNF30 MSR1 S1PR3 NIPA1 PCDHGA1 STARD8 KCTD10 U2SURP SMURF2 ADRA1A PSMD8 CIMIP5 LAMB4 C21orf91 TSPAN7 DAAM2 CHRNA3 MTMR3 ARTN UQCRB P2RY12 ZFHX3 WARS2 GOSR1 SLCO1B3 GABRB2 PA2G4 SLC5A5 SH3BP2 NSL1 TRIM68 CSTB PCDHGA9 HEY2 PELI1 SUDS3 ASB6 MARCHF3 ENAM CDON HELZ DCUN1D3 DBT NIPAL3 TIAL1 GP2 IGF1R NBPF3 FZD4 FAM171B RELCH HAUS2 WDR64 INO80E PHF21A TNRC6B PCDHA4 NLRP14 FGF7 NDP RICTOR CD86 SLC4A4 LAYN LOXL4 UNC80 MDC1 SLC4A5 TENM4 ANTXR1 ECT2 FAM234B PCYT1B SLC2A13 METAP1 CYCS OGN DSEL THUMPD1 NCKIPSD SSX4B PIGH C2CD4B PFKFB2 CALN1 PAQR4 FAABTP CDK12 ZFAND5 PPAT TMEM254 TMEM250 CCNJL SYNPO2L GNPTAB SLC35D4 LPXN PSIP1 TULP3 PCDHGA8 PRPS2 TLL1 ZKSCAN1 ITGB8 ANO4 GCLM NPTXR RALGAPB SH2D5 GON7 PGM5 TMTC4 MYLK3 KLF2 NKX2-1 C1orf94 CBX7 ST7 NUP43 COX11 KANSL1L ABLIM3 ADAMTSL4
